Paper: PMC8150372
Source: Rummagene, which extracts columns of genes from supplementary tables. Genes are given as human symbols even where the study used another organism, and not in the table's order.

Column: biomolecules-11-00717.nxml--Human_Gene
Genes (5): ALOX12B, ALOX12, ALOX15B, ALOXE3, ALOX5
